Paper: PMC11458371
Gene lists read by software from the paper's tables and supplementary files (Rummagene). Names were converted to human gene symbols, whatever the organism studied; row order is not kept.

Column: fonc-14-1448966.nxml-Table_6-genename
Genes (46): CXCL8, KRT7, RPS6, PTPN11, NECTIN2, CD37, CDK1, ITGAE, AKT1, HLA-B, S100A9, LMNA, HLA-DOA, PTGS2, CD53, FCGR3B, LCN2, TUBB, PCLAF, KRT5, G6PD, MAGEA4, MELK, VTCN1, NOTCH3, M6PR, MAD2L1, CXCR5, MRC1, LRG1, TNFRSF9, RB1, CD3G, TNFRSF18, BCL2L11, BRCA1, CXCL1, GPR18, CD22, IKZF3, S100A8, LAMP1, KREMEN1, NOS2, MS4A1, TFRC
